Source: Rummagene, which extracts columns of genes from supplementary tables. Genes are given as human symbols even where the study used another organism, and not in the table's order.

Genes (8): KCNK9 PLA2G4A ZAR1L ADGRG1 SLC67A1 AK7 CHST8 ACAP3
Column: 41598_2024_Article_54957.nxml-Table_2-Gene

Genes (65): DCAF5 KCNIP1 C6orf47 DHPS RAD51B CRIP2 DGCR2 JAK3 AQP3 PPP2R2A SRGAP3 BRSK2 PLXNB1 CAPN11 PINLYP NCCRP1 ACAP3 GP1BA SMARCA4 KCNK9 JPH3 AHNAK QRICH2 AK7 BUD31 TEDC2 GRAP2 TNRC6B CHST8 DESI1 ADGRG1 CD37 SLC5A11 DOP1B PEPD TACC2 HERC2 CES4A JUP OSBPL3 RPL31 DENND5B ALDH3A1 COL5A1 DAAM2 SLC9A2 PRDM16 LRP8 SAP30BP SLC67A1 IL34 CRYBG2 ZAR1L RAP1A ATOX1 PARD3 PLA2G4A ARHGAP10 PSD3 PPP2R2C TANGO2 BANF2 C1orf159 PRPF6 OGDHL
Column: 41598_2024_54957_MOESM2_ESM.xlsx-Excel_Table_S1-Unnamed_7

Genes (5): KCNQ1 LMNTD1 MAS1L ELMO3 DEGS2
Column: 41598_2024_54957_MOESM2_ESM.xlsx-Excel_Table_S3-Unnamed_6

Paper: PMC10904848
